Paper: PMC8954960
Source: Rummagene, which extracts columns of genes from supplementary tables. Genes are given as human symbols even where the study used another organism, and not in the table's order.

Column: aging-14-203948-s002.xlsx-Sheet1-Supplementary_Table_1_List_of_cancer_driver_genes
Caption: Data for 568 CDGs (**Supplementary Table 1**)
Genes (568): ABCB1, ABI1, ABL1, ABL2, ACKR3, ACSL3, ACVR1, ACVR2A, ADGRB1, AFF1, AFF3, AJUBA, AKT1, AKT3, ALB, ALK, AMER1, APC, AR, ARAF, ARHGAP35, ARHGAP5, ARHGEF10, ARHGEF10L, ARHGEF12, ARID1A, ARID1B, ARID2, ASXL1, ASXL2, ATF7IP, ATG7, ATM, ATR, ATRX, AXIN1, AXIN2, B2M, BAP1, BCL10, BCL11A, BCL11B, BCL2, BCL2L12, BCL6, BCL7A, BCL9, BCL9L, BCLAF1, BCOR, BCORL1, BCR, BIRC3, BIRC6, BMPR1A, BMPR2, BRAF, BRCA1, BRCA2, BRD4, BRD7, BTG1, BTK, CACNA1D, CAMTA1, CARD11, CARS1, CASP8, CASZ1, CBFA2T3, CBFB, CBL, CCDC6, CCND1, CCND2, CCND3, CCR7, CD58, CD79B, CDC73, CDH1, CDH10, CDH11, CDK12, CDK4, CDKN1A, CDKN1B, CDKN2A, CDKN2C, CDX2, CEBPA, CHD2, CHD4, CHEK2, CIC, CIITA, CLIP1, CLTC, CLTCL1, CMTR2, CNOT3, CNOT9, COL1A1, CPEB3, CR1, CREBBP, CRNKL1, CRTC1, CSF3R, CTCF, CTNNB1, CUL3, CUX1, CXCR4, CYLD, CYP2C8, CYSLTR2, DAXX, DAZAP1, DCAF12L2, DCC, DCSTAMP, DDB2, DDX3X, DDX6, DGCR8, DHX9, DICER1, DIS3, DNAJB1, DNMT3A, DOT1L, DROSHA, DTX1, DUSP16, EBF1, EFTUD2, EGFR, EGR2, EHD2, EIF1AX, EIF3E, ELF3, ELF4, ELL, ELN, EML4, ENPEP, EP300, EPAS1, EPHA2, EPHA3, EPHA7, EPS15, ERBB2, ERBB3, ERBB4, ERCC2, ERCC3, ERG, ESR1, ESRRA, ETV4, ETV5, ETV6, EWSR1, EXT2, EZH2, FAM135B, FAM174B, FAM186A, FANCA, FANCC, FANCD2, FANCF, FAS, FAT1, FAT2, FAT3, FAT4, FBLN1, FBN2, FBXO11, FBXW7, FGD5, FGFR1, FGFR2, FGFR3, FGFR4, FH, FHIT, FLCN, FLT3, FLT4, FN1, FOXA1, FOXA2, FOXD4L1, FOXL2, FOXO1, FOXO3, FOXP1, FUBP1, GATA1, GATA2, GATA3, GLI1, GMPS, GNA11, GNA13, GNAI2, GNAQ, GNAS, GRIN2A, GTF2I, H3-3A, H3C2, H4C9, HERC2, HGF, HIP1, HLA-A, HLA-B, HNF1A, HNRNPA2B1, HOXA11, HOXC13, HOXD13, HRAS, HSP90AA1, HSP90AB1, HSPG2, HTRA2, ID3, IDH1, IDH2, IFNAR1, IFNGR1, IKBKB, IKZF1, IKZF3, IL6ST, IL7R, ING1, INO80, IRAK1, IRF1, IRF4, IRS4, JAK1, JAK2, JAK3, KAT6A, KAT6B, KDM3B, KDM5A, KDM5C, KDM6A, KDR, KEAP1, KEL, KIF5B, KIFC1, KIT, KLF4, KLF5, KLHL36, KLHL6, KMT2A, KMT2B, KMT2C, KMT2D, KRAS, LATS1, LATS2, LDB1, LIFR, LOX, LPAR4, LPP, LRIG3, LRP1B, LTB, LY75-CD302, LZTR1, MAF, MALT1, MAML2, MAP2, MAP2K1, MAP2K4, MAP2K7, MAP3K1, MAPK1, MARK2, MAX, MB21D2, MCM3AP, MDM2, MDM4, MECOM, MED12, MEF2B, MEN1, MET, MGA, MLLT1, MLLT3, MSI2, MSN, MTCP1, MTOR, MYC, MYCN, MYD88, MYH11, MYH9, MYO5A, NBEA, NCOA1, NCOA2, NCOR1, NCOR2, NEFH, NF1, NF2, NFATC2, NFE2L2, NFKB2, NFKBIA, NFKBIE, NIN, NIPBL, NKTR, NKX2-1, NONO, NOTCH1, NOTCH2, NPEPPS, NPM1, NPRL2, NRAS, NRG1, NRK, NRP1, NSD1, NSD2, NT5C3A, NTRK1, NTRK3, NUMA1, NUP214, NXF1, P2RY8, PABPC1, PAK2, PARP4, PBRM1, PCBP1, PCDH17, PCMTD1, PDCD1LG2, PDE4DIP, PDGFRA, PDGFRB, PDPR, PEG3, PHF6, PIK3CA, PIK3CB, PIK3R1, PIM1, PLAG1, PLCB4, PLCG1, PML, PMS2, POLD1, POLE, POLQ, POT1, POU2F2, PPM1D, PPP2R1A, PPP3CA, PPP6C, PPT2, PRDM1, PRDM2, PREX2, PRF1, PRKAR1A, PRKCB, PRKCD, PRKD2, PRR14, PRRX1, PSIP1, PTCH1, PTEN, PTMA, PTPN11, PTPN13, PTPN14, PTPN6, PTPRB, PTPRC, PTPRD, PTPRK, PTPRT, QKI, RABEP1, RAC1, RAD21, RAF1, RALGDS, RANBP2, RAP1GDS1, RARA, RASA1, RASA2, RB1, RBFOX1, RBFOX2, RBM10, RBM15, RBM38, RBM39, RECQL4, RELA, RET, RGL3, RGPD3, RGS7, RHOA, RHPN2, RIPK1, RNF213, RNF43, RNF6, RPL10, RPL22, RPS3A, RPS6KA3, RRAGC, RRAS2, RSPH10B2, RUNX1, RUNX1T1, RXRA, SALL4, SATB1, SDC4, SEPTIN9, SET, SETBP1, SETD1B, SETD2, SETDB1, SF3B1, SFMBT2, SGK1, SH2B3, SIN3A, SIRPA, SIX1, SLC45A3, SMAD2, SMAD3, SMAD4, SMARCA1, SMARCA4, SMARCB1, SMARCD1, SMC1A, SMO, SOCS1, SOHLH2, SOS1, SOX17, SOX21, SOX9, SP140, SPEN, SPOP, SRGAP3, SRSF2, STAG2, STAT3, STAT5B, STAT6, STIL, STK11, STRN, SUSD2, SUZ12, TAF15, TBL1XR1, TBX3, TCF4, TCF7L2, TCIRG1, TEC, TENT5C, TET1, TET2, TFAP4, TFG, TGFBR2, TGIF1, TLL1, TNC, TNFAIP3, TNFRSF14, TOP1, TOP2A, TP53, TP63, TRAF3, TRIM24, TRIM33, TRIM49C, TRIP11, TRRAP, TSC1, TSC2, U2AF1, U2AF2, UBE2A, UBE2D2, UBR5, UGT2B17, USP44, USP6, USP8, USP9X, VAV1, VHL, WAS, WDR45, WNK2, WNK4, WRN, WT1, XPC, XPO1, ZBTB16, ZBTB20, ZBTB7B, ZCRB1, ZEB1, ZFHX3, ZFP36L1, ZFX, ZNF148, ZNF165, ZNF208, ZNF429, ZNF521, ZNF626, ZNF680, ZNF721, ZNF780A, ZNF814, ZNF93, ZNRF3, ZRSR2, ZXDB
